Paper: PMC11604901 (part 1 of 3)
Source: Rummagene, which extracts columns of genes from supplementary tables. Genes are given as human symbols even where the study used another organism, and not in the table's order.

Column: 13555_2024_Article_1298.nxml-Table_2-Unnamed_0
Genes (8): COL16A1, COL1A1, COL1A2, COL21A1, COL3A1, COL4A5, COL4A6, COL6A1

Column: 13555_2024_1298_MOESM1_ESM.pdf-1-Differentially_expressed_genes_comparing_photodamaged_post-_treatment_samples_expression_with_photodamaged_pre-_treatment_samples
Genes (34): ANGEL1, ARF5, ATOSB, BTN3A1, CD44, CD74, CD9, CD99, CENPQ, CLCN6, CRAMP1, CROT, CRY1, CSDE1, DCN, DDX11, GTF2IRD1, MAP4K3, MDH1, PSMB1, RAD52, RBM6, RNH1, SLAMF7, SLC25A39, SLC25A5, SPAST, TMEM132A, UFL1, UQCRC1, VIM, WNT16, ZC3H3, ZNF839

Column: 13555_2024_1298_MOESM1_ESM.pdf-1-Differentially_expressed_genes_correlating_less_sun-damaged_samples_photodamaged_post-_treatment_samples_and_photodamaged_pre-treatment_samples
Genes (34): ACTB, ATP1A2, CD59, CD74, CD9, CST3, DCN, DYNLL1, EIF3L, ENO1, FHL1, FKBP1A, FMO2, FTL, GSTP1, LAPTM4A, LGALS1, MYL12A, MYL6, RBM3, RHOA, RPL18, RPL3, RPL31, RPL6, RPLP0, RPS20, RPS5, SEMA3A, SLC25A3, TIMP3, TMED2, UQCRC1, VIM

Column: 13555_2024_1298_MOESM1_ESM.pdf-1-Common_differentially_expressed_genes
Genes (34): ACTB, CD59, CD74, CD9, CST3, DCN, DYNLL1, EEF1D, EIF3L, ENO1, FHL1, FKBP1A, FTL, GSTP1, LAPTM4A, LGALS1, MYL12A, MYL6, OAZ1, RBM3, RHOA, RPL18, RPL3, RPL31, RPL6, RPLP0, RPS16, RPS20, RPS5, SLC25A3, TIMP3, TMED2, UQCRC1, VIM

Column: 13555_2024_1298_MOESM1_ESM.pdf-3-GABARAPL2
Genes (45): ACTB, ADAM28, BTBD1, CA11, CAPG, CCDC85A, CDC42, CLEC16A, CROCC, CS, CYBRD1, DGKA, EIF4B, ELOVL1, EML1, ENO1, EPN1, FRMPD1, GDI2, GPATCH1, GUCY2C, HERPUD1, HMMR, LAPTM4A, MTFR1, PABPC1, PI4K2B, PMS1, PPP2R2C, PTPN23, RHOA, RIPOR3, RPL18, SCML1, SEC61A1, SLC25A3, SLC46A1, SLC9A3, SPDL1, SRBD1, STAG3, TRO, U2AF2, USP28, ZFAT

Column: 13555_2024_1298_MOESM1_ESM.pdf-3-RPS19
Genes (45): ACTA2, AHNAK, ARF1, ATP5F1B, CALM2, CAV1, CD63, CTSK, DSTN, GAPDH, GUK1, H3-3B, HNRNPA1, ITM2B, LDHA, LGALS3, PFN1, RDH5, RPL11, RPL13A, RPL18A, RPL19, RPL21, RPL32, RPL36, RPL5, RPLP1, RPS10, RPS11, RPS12, RPS13, RPS15, RPS24, RPS27A, RPS6, RPS8, SAT1, SERF2, SKP1, SPARC, TMBIM6, TPI1, TPT1, UBE2D3, YWHAQ

Column: 13555_2024_1298_MOESM1_ESM.pdf-3-ACTA2
Genes (45): AHNAK, ARF1, ATP5F1B, BTF3, CALM2, CD63, CTSK, CXCL14, DSTN, GAPDH, GUK1, H3-3B, HNRNPA1, ITM2B, LDHA, LGALS3, PFN1, RPL10, RPL11, RPL13A, RPL19, RPL21, RPL32, RPL36, RPL5, RPLP1, RPS10, RPS11, RPS12, RPS13, RPS15, RPS24, RPS27A, RPS3A, RPS6, RPS8, SAT1, SERF2, SKP1, SPARC, TMBIM6, TPI1, TPT1, UBE2D3, YWHAQ

Column: 13555_2024_1298_MOESM1_ESM.pdf-5-CDC14A
Genes (44): AARS1, ANAPC5, BCORL1, BZW1, CCDC80, CD59, CHERP, CHRD, CIC, CIRBP, CNOT3, DLG3, DOCK3, DYNLL1, EIF3I, FDFT1, FKBP1A, FXYD3, GMCL1, GSTP1, HADHA, HNRNPC, HSP90AA1, HSP90AB1, IGSF9, ITPR3, KHSRP, MLF2, MYL6, PEBP1, PSMC5, PSMD8, PSME1, PUS7, RABL2B, RBL1, RPL6, SLC15A1, SLC4A11, TGDS, TMED2, TTC39A, WDR47, ZNF586

Column: 13555_2024_1298_MOESM1_ESM.pdf-5-RPL7
Genes (44): ABCA9, ACTG1, ADIPOR1, ALDOA, ANXA2, ARPC2, B2M, BSG, CNBP, COL1A2, COL3A1, COPRS, CSRP1, CTSB, EEF2, EIF1, EIF4A1, FABP5, FTH1, GABARAP, GSN, H3-3A, NPM1, PPIB, RPL13, RPL15, RPL27A, RPL29, RPL4, RPL7A, RPL8, RPL9, RPS14, RPS3, RPS7, RPS9, RPSA, SELENOW, SLC25A6, TAGLN, TUBA1A, UBB, UBC, YWHAZ

Column: 13555_2024_1298_MOESM1_ESM.pdf-5-TAGLN
Genes (44): ACTG1, ADIPOR1, ALDOA, ANXA2, APOD, ARPC2, B2M, BSG, CNBP, COL1A2, COL3A1, CSRP1, CTSB, EEF2, EIF1, EIF4A1, FABP5, FTH1, GABARAP, H3-3A, NPM1, P4HB, PPIB, PTMA, RPL13, RPL15, RPL27A, RPL29, RPL4, RPL8, RPL9, RPS14, RPS23, RPS7, RPS9, RPSA, S100A16, SELENOW, SLC25A6, TUBA1A, TUBB, UBB, UBC, YWHAZ

Column: 13555_2024_1298_MOESM1_ESM.pdf-7-GTPBP1
Genes (43): ASAH1, BNIP3L, CEMIP, CEP76, CST3, CTSH, CYB5R3, ECH1, EEF1D, EIF3D, EIF3E, EIF5, KIAA0586, MGRN1, MYL12A, OAZ1, OXT, PGK1, PLP2, PSMA6, PSMA7, PSMB5, PSMC1, RAB11A, RAB36, RANGAP1, RBM3, REC8, RNF40, RPL3, SH2D4A, SLC17A9, SLC38A7, SLC6A2, SNPH, SNX16, SPAG1, SQLE, ST13, SUSD6, TMC5, TSPO, VAPA

Column: 13555_2024_1298_MOESM1_ESM.pdf-7-TUBB
Genes (31): AQP1, CFD, EEF1G, HLA-A, HLA-B, HLA-DRA, HLA-E, HMGN2, MIF, MT-ATP6, MT-CO2, MT-CO3, MT-CYB, MT-ND1, MT-ND2, MT-ND4, MT-ND5, NACA, PPIA, RACK1, RPL10A, RPL12, RPL17, RPL37A, RPS18, RPS4X, S100A10, S100A6, TMSB4X, TPM2, TXNIP

Column: 13555_2024_1298_MOESM1_ESM.pdf-7-RPL12
Genes (41): AQP1, CD44, CFL1, CXCL12, EEF1B2, EEF1G, EIF4G2, HLA-A, HLA-B, HLA-DRA, HLA-E, HMGN2, HNRNPC, HSPA8, IFITM3, MIF, MT-ATP6, MT-CO2, MT-CO3, MT-CYB, MT-ND1, MT-ND2, MT-ND4, MT-ND4L, MT-ND5, PGK1, PSAP, RACK1, RPL10A, RPL17, RPL23A, RPL41, RPS18, RPS25, RPS4X, S100A10, SELENOP, TAGLN2, TMSB4X, TPM2, TXNIP

Column: 13555_2024_1298_MOESM1_ESM.pdf-8-TBC1D17
Genes (5): CCDC9, DYRK1B, GPI, MED25, RPS16

Column: 13555_2024_1298_MOESM1_ESM.pdf-8-RPL41
Genes (5): CD44, CXCL12, EEF1B2, RPL23A, TAGLN2

Column: 13555_2024_1298_MOESM1_ESM.pdf-9-MYH14
Genes (41): ACCS, ACTA2, ALDH2, APBA1, ARPC3, ATP5F1B, CEP41, CHCHD2, CILK1, COL1A1, CORO2A, COX6A1, CXCL12, CYP3A5, DDX5, DNM1, EIF4G2, GAPDH, HSPA8, HSPB1, MED23, MINPP1, MPP2, PERP, PFN1, PPARD, PSMA2, PTCD1, PTPRS, RAD51AP1, RPL18A, RPL19, SCNN1A, SERINC1, SRSF3, SYNGR2, TMEM147, TPI1, UBE2D3, VAT1, YWHAE

Column: 13555_2024_1298_MOESM1_ESM.pdf-9-CFL1
Genes (38): ANXA1, ARLN, CALM1, CD99, CSDE1, DES, EIF4G2, FAU, FBLN1, FCGRT, GLUL, H2AC21, HDLBP, HMGB1, HNRNPC, HSPA8, IFITM3, MT-ND4L, NTRK2, PEBP1, PFDN5, PGK1, PSAP, PSMA7, RPL23, RPL27, RPL34, RPLP2, RPS25, S100A4, SELENOP, SERINC1, SH3BGRL3, SLC38A2, SYNGR2, TMSB10, TPM3, TUBA1B

Column: 13555_2024_1298_MOESM1_ESM.pdf-9-DES
Genes (41): A2M, ACTG2, ANXA1, ATP5F1A, C1S, CAPG, CD99, CSDE1, CTSA, CYBRD1, EID1, FAU, FBLN1, FSTL1, GLUL, HDLBP, HNRNPK, KRT15, MT-ND6, PABPC1, PEBP1, PFDN5, PGAM1, PSMA7, RNH1, RPL14, RPL23, RPL27, RPL34, RPLP2, SERINC1, SH3BGRL3, SLC25A5, SLC38A2, SYNGR2, TMSB10, TPM3, TPM4, TSC22D3, TUBA1B, UBA52

Column: 13555_2024_1298_MOESM1_ESM.pdf-10-ADGRG6
Genes (6): DNAJC27, EEF1B2, LMNB1, NEK11, SKP1, SPARC

Column: 13555_2024_1298_MOESM1_ESM.pdf-10-ATP5F1A
Genes (6): A2M, HNRNPK, KRT15, PGAM1, SNX20, TPM4

Column: 13555_2024_1298_MOESM1_ESM.pdf-10-APLP2
Genes (6): ANAPC5, CIRBP, HADHA, HSP90AB1, MLF2, TECR

Column: 13555_2024_1298_MOESM1_ESM.pdf-11-GPD2
Genes (41): AMPD2, ATAD2B, ATP5PB, ATP6V0B, CAT, CHMP3, CHPF, CLU, CNN3, CSTA, CTSD, FLT3, HDLBP, HOXA7, IRF6, KLHL29, KPTN, MORF4L2, MSANTD2, MYL12B, NFE2, NR4A1, P3H1, PADI2, PCDHB14, PDLIM2, PRDX1, PRDX6, PRXL2A, RPL5, RPN2, RPS15, RSRP1, SCP2, SLC36A1, SUPT7L, TCP1, TMEM59, TUBA1B, VAMP8, ZBTB45

Column: 13555_2024_1298_MOESM1_ESM.pdf-11-FUNDC2P2
Genes (38): ACTG2, ANAPC5, APLP2, C1S, CAPG, CIRBP, CLU, CNN3, CTSA, CTSC, CTSD, CYB5R3, CYBRD1, EID1, ERGIC3, FSTL1, HADHA, HSP90AB1, HSPB1, MLF2, MT-ND6, MYL12B, PABPC1, PERP, PMP22, PRDX1, PRDX5, RIN3, RNH1, RPL14, RPL24, SLC25A5, TECR, TMEM59, TSC22D3, TSPO, UBA52, ZNF106

Column: 13555_2024_1298_MOESM1_ESM.pdf-11-CYB5R3
Genes (41): AP2M1, ATP5MC2, C1R, CD34, CLU, CNN3, CTSC, CTSD, EIF4EBP2, ERGIC3, GHITM, GJA1, GPX4, HSPB1, IMPDH2, LPP, MYL12B, PERP, PLPP3, PMP22, PRDX1, PRDX5, PSMB4, PSMC3, RIN3, RPL24, RPL30, RPL35, RPL37, RPS15A, RPS27, SDCBP, SERPINF1, SERPING1, SQSTM1, TMEM59, TPM1, TSPO, TUBA1C, YWHAB, ZNF106

Column: 13555_2024_1298_MOESM1_ESM.pdf-12-ABCC10
Genes (7): ABCC4, AHNAK, EREG, GLO1, RIOK1, RPS10, ZNF391

Column: 13555_2024_1298_MOESM1_ESM.pdf-12-SERPINF1
Genes (7): ATP5MC2, LPP, RPL35, RPL37, RPS15A, SDCBP, TPM1

Column: 13555_2024_1298_MOESM1_ESM.pdf-12-TMEM45A
Genes (7): BCAP31, CHP1, COXFA4, DAZAP2, IFITM2, LAMTOR4, RPS17

Column: 13555_2024_1298_MOESM1_ESM.pdf-13-FAM193A
Genes (39): AHDC1, ATG4C, CANX, CASD1, CHMP2A, COX4I1, DSTN, EIF5A, EMC1, EPB41L4A, ERGIC3, FFAR1, FMO5, H3-3B, HIP1R, HIVEP3, HS3ST3B1, ITGB4, KDM6B, LGALS3, NDUFA10, NUP210, PIAS3, PLXNA3, PPT1, PRDX5, PSMA1, RAN, RAP1B, REEP5, RPL27, RPL36, SAT1, SLC52A1, TNFRSF19, WDR24, WDR44, ZNF337, ZNF341

Column: 13555_2024_1298_MOESM1_ESM.pdf-13-EIF4EBP2
Genes (38): ACTN1, AP2M1, ATP5PO, BCAP31, C1R, CD34, CHP1, COL6A3, COXFA4, CXCL11, DAZAP2, GHITM, GJA1, GPX4, GRN, HLA-C, HLA-DPA1, IFITM2, IMPDH2, LAMTOR4, LITAF, MARCKSL1, PLPP3, PSMB1, PSMB4, PSMC3, PYURF, RPL30, RPS17, RPS27, RPS28, S100A14, SEC61A1, SERPING1, SQSTM1, TMEM45A, TUBA1C, YWHAB

Column: 13555_2024_1298_MOESM1_ESM.pdf-13-LITAF
Genes (40): ACTN1, ADAM15, ATP5PO, ATRAID, CALD1, CCDC80, CD164, CDC42, COL6A1, CSNK1A1, CTTN, EIF3D, EIF5A, GPI, GRN, HLA-C, HLA-DPA1, KDELR2, KRT17, NINJ1, NPC2, PDLIM2, PRCP, PSMB1, PSME1, PYURF, RPS2, RPS28, RTN3, S100A14, SARAF, SARS1, SEC61A1, SERINC3, SFRP2, SOD1, SRP14, THBS1, TIMP1, TMBIM1

Column: 13555_2024_1298_MOESM1_ESM.pdf-14-RHBG
Genes (8): AMPD3, C1QTNF6, IRAK2, PATJ, RTN3, SARAF, SERINC3, VAV3

Column: 13555_2024_1298_MOESM1_ESM.pdf-14-SARS1
Genes (8): CCDC80, CDC42, CSNK1A1, CTTN, EIF3D, GPI, PSME1, TIMP1

Column: 13555_2024_1298_MOESM1_ESM.pdf-14-NFIB
Genes (8): ATP5MC3, CAPN2, DBI, EEF1A1, PDCD4, RPL26, S100A11, SPARCL1

Column: 13555_2024_1298_MOESM1_ESM.pdf-15-SLC38A2
Genes (39): ANKRD42, ANXA1, ATP5MC2, BICDL1, CCT7, CD63, CENPO, CHAD, CYP2C9, DHX34, DOCK10, GARNL3, GCM1, GGACT, GLUL, GOLGA1, GPAT3, HADHB, HNRNPA1, HNRNPA1L2, IFI44, IFT172, ITM2B, KDELR2, LDHA, LMO7, MAPK8IP3, MMP27, PAN2, PSMB7, RAB1A, RINT1, RPS24, SDCBP, SLC31A2, SPDYE1, TMBIM6, UBAP2, YWHAQ

Column: 13555_2024_1298_MOESM1_ESM.pdf-15-NPC2
Genes (39): ADAM15, ADIRF, ANXA5, ATP5MC3, ATRAID, BAALC, CALD1, CAPN2, CCT3, CD164, COL6A1, DBI, EEF1A1, EIF5A, HINT1, KDELR2, KRT17, NDRG2, NFIB, NINJ1, PDCD4, PDLIM2, PRCP, PRKAA2, RPL26, RPL38, RPS2, RTN3, S100A11, SARAF, SERINC3, SFRP2, SOD1, SPARCL1, SPECC1, SPINT2, SRP14, THBS1, TMBIM1

Column: 13555_2024_1298_MOESM1_ESM.pdf-15-CCT3
Genes (38): ALDH3A2, ANXA5, ATP1B3, CANX, CAVIN1, CFH, CLIC1, COX4I1, EIF3C, EIF4B, EIF6, ELOVL1, GDI2, GNAI3, HINT1, HLA-DPB1, KRT6A, LAMP2, MDH2, MORF4L1, MT-CO1, MT-ND3, MYLK, NDRG2, NUPR1, PKM, PRDX2, RORA, RPL35A, RPL36A, RPL38, SAR1A, SNRPD2, SPINT2, SUMO2, TUBB4B, WNK1, ZBTB20

Column: 13555_2024_1298_MOESM1_ESM.pdf-16-SERF2
Genes (9): CARD14, NEIL1, RPS2, SRP14, TPM1, TSPAN3, ULK3, UQCRC2, ZNF710

Column: 13555_2024_1298_MOESM1_ESM.pdf-16-SNHG29
Genes (9): CAVIN1, EIF3C, MORF4L1, MT-CO1, NUPR1, PPP2R2D, RPL35A, SUMO2, TUBB4B

Column: 13555_2024_1298_MOESM1_ESM.pdf-16-HSP90AA1
Genes (9): ABLIM1, FXYD3, PLP2, POLR2E, PSMA6, PSMC5, RAB18, SNU13, ST13

Column: 13555_2024_1298_MOESM1_ESM.pdf-17-TRIM65
Genes (37): ACKR2, ADAM15, AFG2A, ARF1, BTF3, CALM2, CCDC120, CGN, CTSK, CXCL14, CYP39A1, EIF3H, FBXO10, FEM1A, FLG, FLG2, GUK1, ILF2, LTAP1, MDH2, MFHAS1, MYH15, PEX14, PGGHG, PSMB6, PSPH, PYURF, RPS8, SERBP1, SFXN5, SH3BGRL3, SRP9, TPM3, WDTC1, ZC3H8, ZFP14, ZNF92

Column: 13555_2024_1298_MOESM1_ESM.pdf-17-MT-ND3
Genes (27): ALDH3A2, ATP1B3, BIVM-ERCC5, CANX, CFH, CLIC1, COX4I1, EIF4B, EIF6, ELOVL1, GDI2, GNAI3, HLA-DPB1, HSP90AA1, KRT6A, LAMP2, MDH2, MYLK, PELI3, PKM, PRDX2, RORA, RPL36A, SAR1A, SNRPD2, WNK1, ZBTB20

Column: 13555_2024_1298_MOESM1_ESM.pdf-17-RAB11A
Genes (38): ACTR3, ALDH2, ARL6IP5, ARPC3, ATP6V1F, C11orf58, CAT, CCNI, COX5B, DAD1, DDX5, DEGS1, DHCR24, DNAJB6, DPT, EIF4H, EMC4, GPNMB, MAP1B, MGP, MORF4L2, NOTCH2, NRBP1, PARK7, PIGT, PLD3, PPT1, PRDX6, RAN, RNASE1, RPL22, RPN2, SH3BGRL, SPTBN1, SRP9, SSR1, TM9SF2, VAT1

Column: 13555_2024_1298_MOESM1_ESM.pdf-18-GSN
Genes (10): ALDOA, CNOT12, EIF3M, INA, IPMK, PLCH2, RPL7A, SAP18, SURF4, UBC

Column: 13555_2024_1298_MOESM1_ESM.pdf-18-PSMC5
Genes (10): ABLIM1, FXYD3, IL4I1, PLP2, POLR2E, PSMA6, RAB11A, RAB18, SNU13, ST13

Column: 13555_2024_1298_MOESM1_ESM.pdf-18-EIF3H
Genes (10): AZGP1, DHRS3, DST, EIF4A2, ITGB1, NDUFS2, PEF1, RHOC, SAP18, SURF4

Column: 13555_2024_1298_MOESM1_ESM.pdf-19-ACSL1
Genes (37): ABCA10, ACE, ADIPOR1, AP1S3, ATAD2, ATAD3B, ATP5F1A, ATP5MC3, C1R, CBR1, CDYL, CMIP, CSRP1, DBI, DONSON, EEF1A1, EIF4A2, ESYT3, F11R, FBXL18, GJA1, GRHL3, MOV10, NDUFS2, NR4A2, PABIR2, PLA2G4D, PRR14, PSMB4, PSMD4, RAB11FIP1, RER1, RGS12, ROBO4, SCAF4, TAGLN2, TSC22D3

Column: 13555_2024_1298_MOESM1_ESM.pdf-19-PLD3
Genes (37): ACTR3, ALDH2, ARPC3, ATP6V1F, C11orf58, CAT, CCNI, COX5B, DAD1, DDX5, DHCR24, DNAJB6, EIF4H, EMC4, GPNMB, MAP1B, MGP, MORF4L2, MYH11, NOTCH2, NRBP1, PALLD, PARK7, PDGFRB, PIGT, PPT1, PRDX6, PTGDS, RAN, RNASE1, RPL22, RPN2, SH3BGRL, SPTBN1, SSR1, TM9SF2, VAT1

Column: 13555_2024_1298_MOESM1_ESM.pdf-19-NFIA
Genes (37): ADH1B, APRT, ARF4, ARL6IP1, ARPC5, ATP6AP2, COX6C, CRTAP, CYC1, GPAA1, HLA-DRB1, IDH2, ILK, IST1, KRT14, KRT16, KRT5, LMAN2, MRFAP1, NDUFA13, NDUFV1, NME2, PCBP2, PI16, PPP1CA, PRNP, PTTG1IP, QARS1, RPN1, RPS29, SEPTIN2, SHISA5, TCF4, TMED3, TUFM, VDAC1, XRCC6

Column: 13555_2024_1298_MOESM1_ESM.pdf-20-SLC37A1
Genes (11): AP2M1, BCL6B, DMKN, FDPS, MPP3, PAQR6, PSMC2, RPL8, SAFB, SQSTM1, VAV2

Column: 13555_2024_1298_MOESM1_ESM.pdf-20-CBX4
Genes (11): ARL6IP5, CXADR, DEGS1, DPT, DST, EIF3H, ITGB1, RHOC, SAP18, SRP9, SURF4

Column: 13555_2024_1298_MOESM1_ESM.pdf-20-DDOST
Genes (11): ASAH1, ATP6AP1, BRK1, DNAJB1, EIF5, NFKBIA, PTGES3, SLC25A39, SRSF3, TNS1, TSPAN3

Column: 13555_2024_1298_MOESM1_ESM.pdf-21-EIF4A1
Genes (36): ADCY9, ANKRD23, ANXA5, ARLN, ARPC2, ARPC5, ARSK, ATP5F1C, BBS5, BRWD3, CCT3, COL1A2, CTSB, CYB561A3, DAGLB, DCAF16, FABP5, FOXK1, FSTL1, H2AZ1, H3-3A, HNRNPK, KDM1B, MST1R, NXF1, PGLYRP4, PI16, RFTN2, RPN1, S100A11, SANBR, SUN3, TMEM67, VDAC2, WRN, YWHAZ

Column: 13555_2024_1298_MOESM1_ESM.pdf-21-EIF4A2
Genes (36): ARF4, ARL6IP1, ARPC5, ATP6AP2, AZGP1, BEAN1, COX6C, CRTAP, CYC1, DHRS3, HLA-DRB1, IDH2, ILK, IST1, KRT14, KRT16, KRT5, LMAN2, LRRC75A, MRFAP1, NDUFA13, NDUFS2, NDUFV1, NFIA, PEF1, PI16, PPP1CA, PRNP, PTTG1IP, QARS1, RPN1, SEPTIN2, SHISA5, SP140L, TMED3, TUFM

Column: 13555_2024_1298_MOESM1_ESM.pdf-21-SERBP1
Genes (36): ARF5, ATP1A1, ATP5PB, C6orf62, CBX5, CD47, CHMP3, COL1A1, COMT, CSNK2B, DMKN, EGFR, EIF3F, EIF3I, EMP2, FBLN2, FDFT1, GLG1, GNG12, LMNA, MFAP4, NFE2L2, PPP2R1A, PRELID1, PSMD8, QPCT, RAP1B, RSL1D1, RTCB, SET, SVEP1, THBS2, VAPA, VCAN, ZFP36L1, ZNF207

Column: 13555_2024_1298_MOESM1_ESM.pdf-22-SLC18A2
Genes (12): ABRAXAS2, B2M, C1QL3, GHITM, GLB1L3, MFAP4, PPIB, PSMC3, SCNN1G, TCP11L2, TMED3, YWHAB

Column: 13555_2024_1298_MOESM1_ESM.pdf-22-XRCC6
Genes (10): ADH1B, APRT, DDOST, GPAA1, NME2, PCBP2, RABL6, RPS29, TCF4, VDAC1

Column: 13555_2024_1298_MOESM1_ESM.pdf-22-TCP1
Genes (12): CAST, CLTC, EIF3K, EMP1, KRT6B, LUM, NDUFB9, PLXDC2, PSMA1, RBMX, TMED10, TTC3

Column: 13555_2024_1298_MOESM1_ESM.pdf-23-SP2
Genes (34): ANKS3, ARF4, ATP5PD, CKAP2L, CNBP, COL3A1, EEF2, ENHO, GSDMA, LMAN2, METTL15, MMADHC, NDUFV1, PRDX2, PRELID1, PTAFR, RAB3B, RPSA, RSKR, SLC25A6, SMG8, SPDYE5, SPINT2, SPRR1B, TAPT1, TBC1D10B, TPM4, TUBA1A, TUBA1C, UQCRFS1, VPS37C, WDR81, ZNF444, ZNF747

Column: 13555_2024_1298_MOESM1_ESM.pdf-23-AP001107_4
Genes (30): ASAH1, ATP1A1, ATP6AP1, BRK1, CHMP3, COMT, CSNK2B, DMKN, DNAJB1, EGFR, EIF5, FBLN2, GNG12, LMNA, NFKBIA, PPP2R1A, PRM3, PTGES3, ROBO2, RSL1D1, SERBP1, SLC25A39, SRSF3, SVEP1, THBS2, TNS1, TSPAN3, VCAN, ZNF19, ZNF207

Column: 13555_2024_1298_MOESM1_ESM.pdf-23-UBE2L3
Genes (34): ACADVL, ATP6V0B, ATP6V0E1, BNIP3L, CALCOCO2, CAPZA1, CHMP2A, CNN2, COPE, COX6B1, CS, CTSH, CYB561A3, CYB5R1, HM13, HSBP1, ILF2, IQGAP1, LTAP1, MGST3, MMP2, NAGK, PAM, PLIN3, PSMC1, S100A2, SDHD, TMEM230, TPD52L2, TPSAB1, UQCRC2, WWTR1, XRCC5, YPEL5

Column: 13555_2024_1298_MOESM1_ESM.pdf-24-NIPA1
Genes (12): CRTAP, FOXN2, GABARAP, HOPX, KRT15, PGAM1, PKIA, RPS9, SERPINB9, SPSB1, TMED10, UBB

Column: 13555_2024_1298_MOESM1_ESM.pdf-24-CD47
Genes (11): APAF1, ATP5PB, EIF3F, EMP2, MFAP4, NFE2L2, PRELID1, PSMD8, RAP1B, SET, ZFP36L1

Column: 13555_2024_1298_MOESM1_ESM.pdf-24-DCTN2
Genes (12): ARL6IP4, ATP6V0D1, DDX17, EIF3E, EWSR1, ISLR, ITPRID2, PRMT2, REEP5, RPL39, TALDO1, TXN2

Column: 13555_2024_1298_MOESM1_ESM.pdf-25-NMRAL2P
Genes (32): A2M, BBS1, BSG, CFL1, DCTN2, DRC3, EIF1, EIF3F, ERCC4, EXO1, GPR137, KRT2, LPCAT4, NCKAP5, OVOL1, P2RY2, PHF8, PLEKHG5, PPP1CA, PRNP, QARS1, RPL15, RPL4, RPS7, SLFN12, SNX32, TOM1L2, VSIG10, VWA3A, XCR1, ZNF417, ZNF680

Column: 13555_2024_1298_MOESM1_ESM.pdf-25-ARF5
Genes (31): C6orf62, CALCOCO2, CAST, CBX5, CCN5, CLTC, COL1A1, CYB561A3, EIF3I, EIF3K, EMP1, FDFT1, GLG1, HSBP1, KRT6B, LUM, MGST3, NDUFB9, PLXDC2, PSMA1, QPCT, RBMX, RTCB, SDHD, TCP1, TMED10, TPSAB1, TREH, TTC3, UBE2L3, VAPA

Column: 13555_2024_1298_MOESM1_ESM.pdf-25-DSP
Genes (34): AAMP, ATP2B4, BZW1, CALU, CDKN1A, CPM, DDX3X, ERP29, ESD, HBP1, HIGD1A, HOPX, HSP90B1, IGFBP5, KLF6, MAP1LC3B, MAT2A, MDH1, NDUFB8, NONO, OXA1L, PA2G4, PDIA6, PPP1CB, RAB1B, SELENOF, SLC35A4, SLC3A2, SRSF5, STOM, TGOLN2, TMEM219, VDAC2, YWHAE

Column: 13555_2024_1298_MOESM1_ESM.pdf-26-Unnamed_1
Genes (15): ACER2, CALML5, CASKIN2, CYC1, DNAJC28, DPY19L2, EIF3K, EPS8L2, ERN1, IMPDH2, MRFAP1, PPFIA3, SELENOW, TALDO1, TUFM

Column: 13555_2024_1298_MOESM1_ESM.pdf-26-Unnamed_3
Genes (11): BNIP3L, CNN2, COPE, CS, LTAP1, MMP2, PSMC1, S100A2, VEGFB, WWTR1, YPEL5

Column: 13555_2024_1298_MOESM1_ESM.pdf-26-Unnamed_5
Genes (15): AHNAK2, CCT7, F13A1, FAM32A, FBN1, FLNA, FN1, GGCT, ISCU, LRP1, PSMA2, PSMB7, PSMD4, TRIM29, WDR1

Column: 13555_2024_1298_MOESM1_ESM.pdf-27-Unnamed_1
Genes (33): ACP7, ACTG1, ALOXE3, ANKRD18A, ANXA2, C1S, CCDC125, CMKLR2, DAZAP2, EIF3C, FKRP, HIGD1A, IDH2, JRKL, KCNJ12, LACC1, LSMEM1, LYNX1, NLRP10, NPM1, OR5P2, PKP3, PPA1, PTTG1IP, RBM12B, RNF227, SEMA4B, SPDYE16, TMEM45A, TMEM50A, TNRC18, TREX2, ZNF530

Column: 13555_2024_1298_MOESM1_ESM.pdf-27-Unnamed_3
Genes (32): ACADVL, ARL6IP4, ATP6V0B, ATP6V0D1, ATP6V0E1, CAPZA1, CCDC71L, CHMP2A, CLDN1, COL18A1, COX6B1, CTSH, CYB5R1, DCTN2, DDX17, EIF3E, EWSR1, FBLN5, HM13, ILF2, IQGAP1, ISLR, NAGK, PAM, PLIN3, RPL39, TALDO1, TMEM230, TPD52L2, TXN2, UQCRC2, XRCC5

Column: 13555_2024_1298_MOESM1_ESM.pdf-27-Unnamed_5
Genes (33): ANXA7, AXL, CALML5, CBR1, CRYAB, CTNND1, DCT, HADHB, HNRNPF, LY6D, MAP4, MARCHF6, MRPS16, MYH9, NUCLEOLIN, PDIA3, PFKL, POLDIP2, POLR2G, PPA1, PPP2CA, PSMB6, PSMD7, RAB1A, RBM8A, RTF2, SEC31A, SYPL1, TEX264, TMEM50A, TUBB6, UFC1, VPS28

Column: 13555_2024_1298_MOESM1_ESM.pdf-28-Unnamed_1
Genes (15): BCAP31, BCL9L, CHP1, CYP4X1, KRT10, KRT14, MORF4L1, NELFA, P4HB, PCDHB13, PIP5K1C, PLEKHN1, PTMA, SMYD4, ZBTB3

Column: 13555_2024_1298_MOESM1_ESM.pdf-28-Unnamed_3
Genes (11): DSP, ESD, FST, HIGD1A, HOPX, HSP90B1, ITPRID2, PA2G4, PRMT2, REEP5, STOM

Column: 13555_2024_1298_MOESM1_ESM.pdf-28-Unnamed_5
Genes (16): ATP5F1C, CSTB, FKBP9, GLTP, HERPUD1, LGALS7B, MATR3, MRPS18B, NCOA4, NEDD8, RAB7A, RBM4, SLC31A2, SLPI, TCF25, VPS29

Column: 13555_2024_1298_MOESM1_ESM.pdf-29-Unnamed_1
Genes (33): AGAP4, APOD, B3GLCT, C15orf62, CFAP119, CHRNG, FANCA, HLA-DRB1, HMGB1, IARS1, INSYN2A, LAMTOR4, LITAF, NACA, NUTM2G, OR6C6, PPIA, PRKAR1B, RPL14, RUMY1, S100A14, S100A16, SACK1G, SUMO2, TECPR2, TMEM201, TRPV1, TUBB, TUBB4B, ZKSCAN5, ZMYM1, ZNF512B, ZNF846

Column: 13555_2024_1298_MOESM1_ESM.pdf-29-Unnamed_3
Genes (31): AAMP, ATP2B4, BZW1, CALU, CDKN1A, CPM, CTNNB1, ERP29, HBP1, HSPA5, IGFBP5, KLF6, MAP1LC3B, MDH1, NDUFB8, NONO, OS9, OXA1L, PCYT2, PDIA6, PPP1CB, RAB1B, SDC1, SELENOF, SLC35A4, SLC3A2, TGOLN2, TMEM219, VCP, VDAC2, YWHAE

Column: 13555_2024_1298_MOESM1_ESM.pdf-29-Unnamed_5
Genes (33): ACSL1, ACTR1A, ATF4, ATP5MG, CALR, CDK4, CHCHD2, CSTA, DDX39B, EPAS1, FBXL5, GABARAPL2, GLO1, GSTK1, HEXB, HNRNPA2B1, HSD17B10, LDAF1, LGMN, MBNL1, MPZL1, PRDX3, PRXL2A, PSMB5, PSMD10, SEC13, SEPTIN7, TGFBI, TMEM147, TUBA4A, UQCRQ, VDAC3, WASF2

Column: 13555_2024_1298_MOESM1_ESM.pdf-30-Unnamed_1
Genes (16): C6orf141, CALM1, DIO3, FCHSD1, GSTK1, INKA2, MT-CO1, MT-CYB, MT-ND2, MT-ND5, PHF2, PSAP, S100A10, SLC28A3, TMPRSS11F, ZNF841

Column: 13555_2024_1298_MOESM1_ESM.pdf-30-Unnamed_3
Genes (13): AHNAK2, CCT7, DDX3X, FBN1, FLNA, GGCT, MAT2A, MCAM, PSAPL1, PSMB7, PSMD4, SRSF5, WDR1

Column: 13555_2024_1298_MOESM1_ESM.pdf-30-Unnamed_5
Genes (16): ARL2, CD55, COX7C, EFCAB14, EIF3G, H2AZ1, OAZ2, PNRC2, PSMB2, PSMC2, PSMD2, PUF60, SSR4, TPSB2, TXN, VKORC1

Column: 13555_2024_1298_MOESM1_ESM.pdf-31-Unnamed_1
Genes (28): APRT, CCHCR1, CLIC1, CSNK2B, CYP2D7, DENND6B, HBM, HLA-A, HLA-C, HLA-DRA, HLA-E, HMGN1, HMGN2, KLK9, LIME1, MAGEE1, MT-ATP6, MT-CO3, MT-ND1, MT-ND4, PPP1CB, PSORS1C2, RACK1, SDHD, TOP1, VDAC1, ZNF425, ZNF616

Column: 13555_2024_1298_MOESM1_ESM.pdf-31-Unnamed_3
Genes (26): ANXA7, AXL, BHLHE41, CALML5, CTNND1, DCT, F13A1, FAM32A, FN1, HNRNPF, IGFBP4, ISCU, LRP1, MARCHF6, MRPS16, PFKL, POLR2G, PSMA2, PSMB6, RAB1A, RBM8A, SEC31A, TEX264, TMEM50A, TRIM29, UFC1

Column: 13555_2024_1298_MOESM1_ESM.pdf-31-Unnamed_5
Genes (32): ALDH9A1, ANAPC16, ANXA11, C3, CDC37, COX6A1, COX7A2, CREG1, DDB1, DDX1, DGAT2, HACL2, HMGN1, LEPROT, LYPLA1, M6PR, MRPS6, NELFE, PHB1, PHB2, PPL, PSMB3, RAB2A, RER1, SBSN, SCP2, SF3B1, SSR2, STARD7, TMBIM4, UQCRFS1, VTI1B
